Source: Rummagene, which extracts columns of genes from supplementary tables. Genes are given as human symbols even where the study used another organism, and not in the table's order.

Genes (11): CD14, CD34, CD44, COL1A1, FABP4, GAPDH, ITGB1, PECAM1, PLIN1, PTPRC, THY1
Column: Table_1.DOCX-1-Protein
Caption: were similar in the two cell populations at the considered time-points (Figure 4B and **Supplementary Table S6**)  Summary of gene and protein expression during LV and RV C-MSC adipogenic differentiation for 72 h and 1 week. 2–ΔΔCt ratio is reported for qRT-PCR analysis. The densitometric analysis for each protein normalized on GAPDH expression is shown for WB data  Click here for additional data file

Genes (7): CD14, CD34, CD44, ITGB1, PECAM1, PTPRC, THY1
Column: Table_1.DOCX-4-

Paper: PMC7327120
